Paper: PMC9746098
Source: Rummagene, which extracts columns of genes from supplementary tables. Genes are given as human symbols even where the study used another organism, and not in the table's order.

Column: 13059_2022_2816_MOESM12_ESM.xlsx-Table_S11-Gene_Symbol
Caption: genes known to be mutated in important pathways in cancer biology [31]. We extracted **12**  Additional file 12: Supplementary Table S11. SVs Overlap Cancer Genes. High confidence consensus call set SVs were annotated using AnnotSV software. The significant structure variants were compared with the Cancer Gene Census Project of the COSMIC database (GRCh38 COSMIC v90) to find genes are overlapping with the Cancer Gene Census list
Genes (121): ACSL3, ACVR1, ACVR2A, AFF1, ARHGEF10, ARHGEF10L, ARID1A, ARID1B, ATIC, ATR, BARD1, BCL2L12, BCLAF1, BMP5, BRCA1, BRCA2, CASP8, CASP9, CBLB, CCDC6, CCNC, CD28, CDH17, CDKN2A, CHCHD7, CNBD1, CNBP, COL3A1, COX6C, CREB1, CSF3R, CSMD3, CUL3, CXCR4, DDR2, DNM2, EIF3E, EPHA7, ERBB4, ERC1, ERCC3, EXT1, FAT4, FCGR2B, FEV, FGFR2, FHIT, FOXA1, FOXL2, FOXO3, FOXP1, GATA2, GMPS, GOPC, GRIN2A, HEY1, HOXD11, HOXD13, ID3, IDH1, IL2, ITGAV, LCK, LEF1, LRP1B, MALT1, MECOM, MET, MITF, MLF1, MPL, MRTFA, MTOR, MUC4, MUTYH, MYC, NBEA, NBN, NCOA2, NDRG1, NF1, NFE2L2, NKX2-1, PABPC1, PAX3, PAX7, PAX8, PBX1, PIK3CB, PLAG1, PMS1, PRDM1, PRDM2, PREX2, PTEN, PTPN13, RAD21, RANBP2, RAP1GDS1, RET, RGPD3, ROBO2, ROS1, RPN1, RSPO2, RUNX1T1, SDHB, SDHC, SETBP1, SF3B1, SFPQ, SPEN, STAG1, STIL, SYK, TAL1, TCEA1, TET2, THRAP3, UBR5, WWTR1
